Gene lists read by software from the paper's tables and supplementary files (Rummagene). Names were converted to human gene symbols, whatever the organism studied; row order is not kept.

Genes (1042): DPM3 VAMP7 EXT2 BSG EPHX4 SLC25A3 RRBP1 SELENOI G6PC3 CLCC1 DNAJA1 STX5 BRCC3 ELOVL5 ACSL1 CCDC167 TM9SF2 PIGH TMEM14C S100A9 SYNGR3 SLC67A1 PIGN ALG14 RBM25 WWOX RAB1A CAT MGST3 EPHX1 UGP2 DSC1 USP24 PIP SEC61G CCDC47 ARIH1 CHPT1 CCT6A WDR83OS GMPPB FAF2 ABHD12 ATP6V1D EIF3B TMEM222 CYP4X1 RAB4A PDHB KRT1 AMFR REEP5 EMC9 SAMD8 LGALS7 EEF1G CSTA AARS2 SLC35A3 VWA3B SKP1 SEC22B TRIM13 RAB21 PON2 TNPO2 RUVBL2 ARL8A DDX20 PRPF19 PRKCSH TMEM39A FLNA JAGN1 ELMOD2 RHBDD1 DIPK2A AIG1 LTN1 COPE PFDN4 FABP5 GEMIN4 SSR1 PANX1 LPGAT1 FECH GPR180 TMEM259 PELO NDC1 DIPK1A SQLE C6orf120 LAMP2 YIF1B MLEC RAB5A NDUFS7 KDSR KDELR1 KRT9 HEATR3 RPN2 NDUFS3 PSMC3 RPS5 GAPDH RNH1 SEC63 CPVL APLP2 GET1 HMOX2 PTDSS1 SYVN1 RAB10 GLCE ANKRD46 ATP12A RAB3GAP1 RAB6B DNAJB11 NCLN PDXDC1 PSME3 UBE2G2 ATP6V1E1 CASP14 SDHA HSD17B12 STX12 RIF1 SARAF CERS4 SEC22A ALDH3A2 ALG12 RAB32 FAM162A STT3B CDIPT SLC37A4 B4GAT1 TMED3 PRMT9 ERG28 GALNT7 AUP1 IMPDH2 EIF3I SIGMAR1 SYNGR2 HS2ST1 NSUN7 SLC12A7 NIPA1 CALU B3GAT3 SMIM12 KRT10 DHDDS CCT4 PREB RNF139 XRCC5 ATP6V1B2 SLC3A2 TMBIM6 MOGS COPS7A AAAS VIM SLC7A5 ERGIC1 CDS2 EMC6 HACL2 PSMD9 UBE2J1 DHCR24 PSMA5 SLC16A1 UBAC2 VKORC1 XPO5 PARP16 SSR4 ALG1 CANT1 PGRMC2 DNAJB12 DDB1 COPB2 CLUH RCN2 GATD3 WDR89 YWHAZ SLC25A5 NUDT5 ABCB7 SLC10A7 ATP2C1 VDAC1 CISD1 KPNA2 STX18 PRDX1 SLC38A2 TLN1 UBE2J2 ERMP1 NUP205 TLCD3A CDK5RAP3 PIGG ATP6AP2 KRT5 TNFSF9 GPR50 NUP50 MANBAL DTNBP1 AP3B2 PLP2 TOR1AIP2 TMED10 CYB561D2 SPCS3 RP2 GLB1L2 YIF1A PIGR POLR2H ALG11 ACSL3 DPAGT1 UNC45A PIGB SLC17A5 SACM1L RHBDD2 TRAP1 CUL2 CYBC1 ATP6V1F EPRS1 SURF4 FAM114A2 ALB RHOT2 CYB5R1 SLC41A3 TMEM87A SLC25A17 CCT3 TIMM50 P4HA2 BID KPNB1 TMEM101 SYNCRIP SKIC8 ASAH1 SLC35E3 HSP90AB1 NCEH1 VPS16 TSPO RAB3A ZFTRAF1 KRT16 SNAP23 ALDH1B1 APOA1 GNB2 B3GALNT2 COMMD2 EMC1 PSMD13 PSMC4 SLC33A2 LPCAT3 PEX2 COPB1 TP53I11 PSMD2 TAP2 TMT1A TUBB8 SRPRA PI4KA SBSN NDUFA5 RAB11B B2M COX4I1 HMGCR KRT2 VEZT TGM3 RER1 CUL1 IPO5 PPT1 PPIB SAAL1 FAABTP TMEM260 PIGX TMEM68 ODR4 NAP1L1 APMAP COMT QPCTL SEL1L VMA21 CKAP2 ACLY CNEP1R1 P4HA1 SLC27A3 ERLEC1 PSMC6 EBP CLGN CDKAL1 DAD1 PPP2R1A XXYLT1 LETM1 LEMD2 SFN RTN3 SEC61A2 TM9SF4 GDE1 EMC8 CERS6 STARD3NL DLAT RBBP4 PSMD7 PLA2G4A PSMD11 CNIH1 DNAJC16 TMEM187 DHPS SCD5 CLPTM1L ERLIN2 PRMT5 CIAO2B HADHA SC5D OAT ANKFY1 TMEM41A ARV1 GET3 TECR NAMPT GPS1 DNAJC5 GOLT1B SEC11A BRI3BP TYW1 TMX1 VBP1 ABCB10 FBXL20 CCT2 EMD ATAD1 HSP90B1 EMC10 PYCR1 PLPP6 ASPH RPN1 ARMC10 ELOB IPO13 TMCO1 STAT3 COPS8 TMEM214 C5orf15 SPNS1 DOLPP1 ARIH2 RAB43 CAMK1 TMEM135 TUBB3 PLIN3 SNRPD1 FARSB PSMA3 SMPD2 CAP1 NDUFAF4 DHRS7 PAICS ALG8 POMGNT2 DHX9 VDAC3 NAT14 IPO4 COPS4 VMA12 ESYT1 CYP2S1 ATP6V1A BSCL2 TCP1 MFSD12 MXRA7 PSMC2 HUWE1 PSMC1 RACK1 NUP62 RUSF1 TMTC3 NUP85 SMIM11 TMEM38B RAB7A GEMIN5 LMAN1 DHRS13 RPLP1 MGST1 CHCHD4 AFG2A EEF2 PRDX6 SPTLC1 CERS2 TMUB1 FLG2 NDUFAF3 ECI2 ORMDL1 HSP90AA1 COA3 BCAP29 ARL6IP5 ECH1 ITPRIP OGFOD2 SEC61A1 PYCR2 PIGS BRINP1 ATP5PB SLC27A4 RNF122 EEF1D YIPF4 LRRC59 NRM TMPO MMGT1 FKBP8 CYB5A DDOST SPTLC2 TRIM15 EIF2B2 UGGT1 NASP CYB5R3 DNAAF5 CIAO1 CLPP YIPF6 AGPAT5 ATP6AP1 MSH6 CDC23 TMX4 GMPPA S100A8 NGLY1 CYP51A1 ATP6V0A1 BZW1 UBR2 P4HB BLMH C1QBP MYO1B ARCN1 RAN XPO7 RHBDD3 RAP1GDS1 MYO6 PNMA2 PIGM GPX8 TEX264 TBL2 PRKDC RAP2B MARCHF6 PCYOX1L TMED4 DERL1 GLA ATP6V1G1 PIGA LRRC1 CTDNEP1 COPG2 TNPO3 GPAA1 PTRH2 THEM6 TMEM147 STX7 SHMT2 SCCPDH PEX16 TMEM128 PPM1L SLC67A2 GANAB TAPT1 ARL8B CAND2 CLTC TUBB PIGW XPO1 TMEM14A ADIPOR2 PTPN1 MSMO1 DERL3 TTC1 UCK2 TM7SF2 COX5A PPP2R1B FARSA FAM20B NEMP1 TMEM43 RAP2C RABAC1 RAB29 SLC26A11 TELO2 DHCR7 SLC30A7 POLR2B GNAS YWHAE PEX10 FITM2 ARFGAP1 RCE1 RAB18 ZMYM4 AIFM1 SLC27A6 LAMTOR1 NDUFS8 RABL3 VAPA ZW10 PSMD6 SEC61B EI24 TMEM201 VDAC2 CLU EIF3H TXNDC15 FDFT1 MBOAT7 CHP1 GPD1L ALG5 PFDN1 PCMT1 CYB5B PLD3 MYO1C CDC34 LYST MAD2L1 KLHL22 DPY19L3 PSME2 SLC35B1 SLC75A1 DERL2 PIGT TM9SF3 ATP6V0D1 RNF121 GOSR2 JUP SELENOK EMC7 NPM1 BRAT1 RAB5C HSPA5 TMX2 HSPH1 DPM1 TMEM205 HAX1 HERPUD2 SDHC RARS1 TTC19 TUBB6 TMEM245 PSMD8 MARCHF5 PEX19 ARMCX3 AZGP1 MMS19 BCAP31 XPO4 TMED9 HMOX1 PIGBOS1 SOAT1 GART RAB5IF TMEM33 HCCS ERAP2 GALNT2 TBC1D15 XRCC6 ITM2B RSKR ABCD3 SLIRP GDPD1 TMEM11 KRT77 RAB3B PTDSS2 HADHB PSMD12 PDIA6 PLIN5 GOLPH3 KRT78 OS9 PRSS3 TMEM120B TLCD1 CALML5 PXMP2 UFSP2 TMED1 SELENOT USP47 LCLAT1 TMEM167B ZFPL1 HACD3 AASS TNPO1 HYOU1 MTCH2 RETREG3 PFDN2 DEGS1 COXFA4 RNF5 TM9SF1 TMEM41B AP2S1 SLC7A11 SCFD1 PFDN5 FANCI ELOVL1 H4C1 VPS35 FLG TPP1 RAB35 AP1G1 PORCN PSMD14 ATP5F1B SCAP TMEM109 RANGAP1 STAT1 RAB6A KRT6A ADPGK TRIQK TMEM97 SLC66A2 PSMD1 DSG1 DNAJB14 AGPAT1 RNF170 TMPPE RAB3GAP2 IRS4 SCARB2 LYPLA2 MCM7 RETSAT PVR CPT1A SLC66A3 SP110 RAB9A OSTC PIGQ SNX2 NDFIP2 XPOT HGH1 AGPAT2 ARL1 ELP1 PSMA1 EMC4 ARMC6 SUN1 CISD2 ATP6V0C FASTKD4 SUMO1 PRKAR2A PEX11B UTS2 FBXO2 AGK CCT5 MOV10 LMF2 ATP5F1A ORMDL2 KRT14 RMDN3 DOLK HACD2 FAM3C AP1M1 MTX1 PLOD2 CARS1 COPS5 DPY19L1 PCNA AGPAT4 DSP PPAT WDR77 COPS6 PEX3 PIGO DCD PPP6R3 HSD17B11 CYP20A1 RFT1 PDIA3 ATP1B1 CAMLG TXNDC5 SEC62 ACTN1 ACAP2 PAIP2 MTDH DHRS7B SCFD2 ALG13 LRRC8E LGALS3BP COQ8B EZR NDRG1 RO60 HSPA4 CRELD1 CD81 SLC27A2 LYZ BCL2L11 TMEM258 SLC2A1 TMEM35B VAPB HSBP1 MYL6 SLC4A10 ESYT2 FANCD2 BPNT2 NDUFS2 GNG5 TOR1AIP1 CCT7 PSMD3 HSPA4L STX6 BCS1L KRT23 LPCAT1 RBBP7 ELOVL4 YWHAQ TRIP13 APOD TUBB4B RAB34 YWHAH LBR ZMPSTE24 VMP1 RBX1 TMEM167A C6orf89 CAND1 ITPR2 PIGL HSPA9 PHGDH LTBP1 VCP SLC25A1 ATP6V1H COPS3 IPO7 PRC1 POMK ANO10 SUCLG2 CLPTM1 GHDC HRNR KRTCAP2 ERLIN1 POR DDRGK1 TXN SNRPD2 PRDX3 CNIH4 CTNND1 TMEM161B STT3A EEF1B2 ATP2A2 NCAPG UFL1 SIPA1L3 LMBR1 GCN1 RAB5B CSE1L RDH14 TCTA TMEM161A VPS45 CALR WDR26 APOC3 CCT8 ARL6IP1 EIF3F SYAP1 COPG1 PIGK MTARC1 ATL1 ABHD6 SGPP1 FAM241B BZW2 TMEM129 EIF2B3 ANAPC7 FAM3A RNF126 ACTN4 FASN SUCLA2 DCAKD CLNS1A PCYOX1 TMED5 EIF2B5 NDUFA9 PSMC5 ICMT SEMG1 NUP160 RANBP1 LRAT EMC3 TPM1 TIPE1 ERGIC3 SYPL1 PGRMC1 TRAM1 PRXL2A CDS1 IDH3A STING1 RDH11 LMAN2 APOL2 ERGIC2 DNAJC19 ORMDL3 SLC1A5 ALDH18A1 SLC33A1 CAPNS1 LRPPRC ATP1A1 USP9X ALG9 SLC35B4 HSD17B10 TOMM22 RTN4 SLC19A1 COPS7B ALG3 ALG2 PER1 MAGT1 ALG6 LMAN2L HDX SKIC2 SLC39A9 INSIG2 RAB11A LMF1 INSIG1 RUVBL1 NNT IPO11 TMX3 HACD1 RAB14 ROMO1 NSDHL HSPD1 PRAF2 BNIP1 TOMM70 TPP2 ATP1B3 TRIM28 SRPRB YIPF5 BSDC1 CHST11 PDIA4 AGPAT3 PGAP1 HSPA8 MGST2 EIF5 SSR3 SERPINH1 ELOVL7 MPDU1 CTPS1 PSMA6 CUL4B DGAT1 EMC2 SCD SSB IARS1 KDELR2 CDC37 FBXO6 ADAM10 SERPINI1 MOSPD2 CLN6 TMED2 KRT6B HM13 SPCS2 DGKE PRDX2 PPP6C TGOLN2 TOR1A CTSD IER3IP1 PTPN2 COPS2 MDN1 OGA OLA1 APOE MBOAT2 PIGU SPCS1 ABCB6 NUP93 TMEM208 YWHAG CCDC43 TM2D3 YWHAB LPCAT2 SFXN1 AP1B1 SLC39A11 FADS1 CANX GCDH FAM241A TFRC ATP13A1
Column: elife-62611-supp1.xlsx-iBAQ_hEMC_detergent-Gene_names
Caption: yEMC and recombinant hEMC in human embryonic kidney (HEK) cells (Figure 1—figure supplements 1–2, **Supplementary file 1**)  Mass spectrometry analysis on purified hEMC.SEC purified hEMC in detergent (sheet 1) or nanodiscs (sheet 2) were subjected to tryptic digestion and mass spectrometry. The tables list identified proteins sorted by iBAQ score (descending order). EMC subunits are highlighted in yellow

Genes (1795): ADPGK SEC61G UBE2G2 PAF1 ATP5PD EFTUD2 CLPB ABCC1 TMEM245 EMC8 RPL18A ANO6 DARS1 MARCHF5 PCBP2 ZBTB39 CD63 UCHL5 PRKCI SARM1 TTYH3 SNRPE MRE11 TMEM167A GDPD1 EIF2B4 UBR1 WTAP RPS3A CAPRIN1 STX8 SURF4 PHAX HNRNPA0 POMGNT1 SLC25A4 SLC16A1 POLR2C LSM6 ACAD9 RHOT1 CIT SCARB2 CLUH SLC27A1 BABAM2 MT-ND2 TRIQK EIF3I RINT1 TOR1AIP1 CLNS1A SLC30A5 SSR1 MFGE8 CCT8 ITGB1 MRPS9 RHOT2 NAT14 ABRAXAS2 SLC7A11 TGOLN2 SNRPA1 ARL13B CPT1A TMEM39A BLTP2 RAB26 DCAF11 MACO1 MOV10 LSM10 CYP2U1 ATP5F1C EIF3F KRT10 MTARC2 OS9 ORC5 STT3B ARMC1 CNNM4 DNAJC16 FARSB RFC3 POMGNT2 TAPT1 ESYT1 POLR1B MRPL55 STIM1 BRCC3 AP1G1 SLC30A7 EMC6 UST EPB41L3 EXD2 MRPS28 ADAM17 RPL13 WDR33 TMT1B VAT1 RAB35 COXFA4 LTBP1 MAGT1 TAPBP RANBP9 CYB5R1 VKORC1 MYCBP NEFM KCNRG LSS YIPF5 RPS9 KLHL22 NDUFS7 PRKDC PI4KA RDH10 SLC37A3 RPS13 RBBP7 MAP3K7 MTARC1 TMOD3 ERLIN2 RAB21 ALG14 TMEM184C NOMO1 BPNT2 HSPA8 FAM3C AP1M1 HNRNPAB CAPZB FADS2 VMA22 COX4I1 UNC45A NDUFAF3 HSPA5 SFXN1 SKIC3 G6PC3 PIGH ALG13 NUP205 SSRP1 CPD RPL35A OGA HSD17B7 MRPS35 RAB1B POLR1A CCT2 HDX COPS5 RCC1 PPP6R3 SPCS2 TMEM260 PPM1B ROMO1 GTF3C3 EXOSC9 EPB41 USP19 SV2A RRP1 ATP6AP1 MTCH2 RPL19 SLC35E3 CHP1 MRPS7 ATP6V0D1 PRIM1 MCCC1 TMEM101 SLC11A2 BCS1L TRIM33 PSMD7 DLST VPS33A NDC1 STX7 GLB1L2 ATP11A SRP9 SUPT6H EIF4G1 ATL1 HSPA4L EIF3J NASP RPL28 NPR1 AKAP8 HNRNPC POMT1 ZBTB24 ATP6AP2 CAPZA1 PTDSS1 MBOAT2 ATP6V1F OSTC PDIA4 KDSR DDA1 NDUFS3 LMAN2L GOLGA7 IGF2R DCTN2 HDAC1 EXOSC2 CCDC93 LRRC8E RPL23 HYOU1 RETREG3 PRDX2 RPL15 ALG5 DDB1 SLC37A4 ELAVL1 RAB29 STX5 EIF3D UNC93B1 SF3A1 MCM7 TMEM33 QPCTL FAM241B HMOX2 STX18 LARS1 DNAJC19 TMED1 RPS8 ABCE1 BICD2 DPM1 HEATR1 SCFD1 PTK7 APP MBOAT1 MMS19 NCAPG PPIB PSMD12 HECTD1 PSMD10 GYS1 PI4K2A EPHX4 DNAJA2 RAB5B PPM1L HNRNPA3 SF3B4 PON2 TMEM230 TMEM222 TMEM87A TMX3 ALDH3A2 NUS1 TRMT1 TIMM50 HLA-DPB1 CRELD1 SNAP23 LCLAT1 DHCR7 SLC7A1 DHDDS DIAPH1 MRPS18B MATR3 PCCB MTOR ENPP1 PSMC1 DNAJB14 ALYREF SNRPD3 DAGLB NCBP1 MRPL15 DDX21 NAP1L4 SCAMP4 SNRPD1 EPHX1 THOC1 GPR180 SSR4 SLC66A3 H4C1 NDUFA5 THRAP3 PSMB5 RPN2 TMEM181 RNF145 HNRNPDL ELOVL4 RPS5 RNF149 HSPA4 CYP51A1 CUL2 ADRM1 CLCN5 LLGL1 STX12 PCYOX1L GHDC LBR BFAR TMT1A PIGQ KDELR2 ARMCX3 TESC MRPS14 SF3A3 CSTF1 VANGL1 STOM AIMP2 TCP1 RAB5IF TLCD3A ARHGEF10 ALG12 TMUB1 RTN1 NOL9 NUP93 CLPP MRPL21 EIF3E SLC17A5 ZFPL1 SLC9D1 LMF1 VPS45 PSMD2 NBAS IPO5 HAX1 LYSMD3 ITPR2 SRP68 SPINDOC SLK EMC9 FAF2 C18orf32 SLC6A15 UBE2J2 ERN1 LRRC59 CD164 TUBB8 TM9SF4 FECH FASTKD4 NDUFS8 SNAP29 B4GALT5 TMOD2 SLC35B2 KCTD5 MCM6 FAM3A MACROH2A1 EMC3 ACACA RAB7A TMEM231 HPS5 SEL1L PORCN DDRGK1 ARL8A ITPRIP ACTR1A RTN4 USP24 KIF5B EEF1D YWHAE SHTN1 MRPL11 SLC25A5 HECTD3 APLP2 ATP6V1H CAND1 MTHFR KRT1 PIGN TIMM44 EIF3A DSG2 AMFR RPL21 EXOSC10 NSUN2 BACE1 SRSF3 ATP5MG ACLY TUBB4B RTN3 ATAD1 RPS3 HERPUD2 PIGP CAMLG PIP4P1 YWHAH SEC22A SIDT2 TMCO1 YWHAQ ARLN SLC38A1 LTN1 RSL1D1 NME3 USP28 DNAAF5 PREB ACTB SLC25A13 BCL2L13 C12orf57 ZFR ALDH18A1 TRAF2 BCLAF1 FRYL PLOD3 PSMA6 CLN3 RALY FANCD2 PRPF3 CKAP5 HS2ST1 RHOG CYBC1 RAP2C TMEM35B MFN2 ERLEC1 SCAMP1 GINM1 DCAKD DPM3 MT-ND4 DBN1 ACSL6 LSM2 CBY3 GPHN SKP1 ZRANB2 RPS14 COMT GNL3 TMED10 VPS8 SLC35B1 BCL2L11 SLC27A6 MTDH EXTL3 CNTNAP1 LRRC1 ABHD6 TTI1 MAP1B TUSC3 TRIM28 RAB9A EMC4 MCM4 CUL1 ABCB6 FASN AKAP12 MRPS10 SGSM3 SLC4A2 FKBP8 PSMA1 PSMD6 BSG COPS7B TMEM205 CDKL2 RNF26 PLA2G4A RPL6 SEC31A PIGG MLEC MBLAC2 PSENEN H1-10 AGK FAU PHGDH DYNLRB1 ARMC8 RANGAP1 TPCN2 TXLNA POLDIP2 MKLN1 RUVBL2 NCKAP1 RPA2 PSME4 STAG2 ELOVL1 MRPS23 MFSD11 GNAS SERINC1 DNAJA1 EIF3M WNT11 LARP7 PVR IFNGR1 ABCD3 PDXK NIPA1 TMEM43 AGPAT5 JAGN1 VEZT RAB33B SPTLC1 EIF2B1 TMEM201 GEMIN5 LPCAT3 IARS1 BNIP1 EXT2 RAB3D USP9X CAMK2D CDC5L STX4 COPS3 PHIP LETM1 KRT2 LEO1 OCIAD1 TAB1 RPL31 TMTC3 NUDT21 GART WRNIP1 ATP13A1 EMC10 SEC11A SLC35E1 DYNC1I2 PRC1 TXNDC12 TMBIM6 TRIM24 DPYSL3 PGRMC1 ZW10 TXNDC5 TERF1 VPS18 TAMM41 RHBDD3 MGRN1 CCT7 DCAF1 PIP GEMIN4 MAN2A1 AGPAT3 PLOD1 RPS2 DCTN4 PSMC2 SLC41A3 MGST3 RPL13A VPS11 RPL30 PABPC4 GPAT4 TFAM ANAPC4 TOMM70 ATP1A1 TM9SF3 BAX ELOB SEC63 CHST14 DHX30 LMNB1 TMX2 GAA SDCBP ATP11C CD9 CSDE1 PGAP2 CISD2 CERS6 RPL4 YIPF6 ARL1 RAD21 TFG TSPO EXOSC3 KATNAL2 RETSAT INSR SUGT1 PSPC1 DHRS3 ATP1B1 SSBP1 SLC3A2 ANO10 RBBP4 SRSF1 OSBP ALG11 FAR1 ATP5PO TEX264 SF3A2 SMC4 FLG2 PRXL2A KIAA2013 SCCPDH REEP5 RMDN3 C2CD2L GSN NDUFS2 SPTLC2 MRPL19 STING1 TMEM234 TOR1AIP2 SGPL1 PRPSAP2 ZDBF2 CLCC1 MAD2L1 HSD17B11 GALNT7 MIA3 MRPL12 HOMER2 MRPS22 SDHB ATP2C1 CSGALNACT2 HLA-G PLP2 GGT7 SRP14 XPO5 NAALAD2 POLR2E FADS3 ELP3 EI24 TXNDC15 DLAT ARIH1 CYB5R3 ACTN4 CPSF1 RPS17 TECR SCARB1 YIPF2 SLC6A8 PTGFRN HNRNPA2B1 ITGB5 MCM2 GNA13 POLR2L EXOSC7 GPX8 TMX4 MAEA TMEM59 CCT6A EIF3L CYB561D2 UFL1 RDH14 SMIM19 RPL27A CHTOP VAPB M6PR SKIC8 LPGAT1 CPSF2 ADCY3 FANCI TMED4 TUBB2A XRCC5 TBL2 PRPF4 STARD3NL YBX1 BIRC6 OSBPL8 CPVL SMPD2 GNB4 SCAMP3 RPS12 ZMPSTE24 DDX1 GNAI1 SLC5A6 UGT8 HSD17B12 SUN2 SLC9A1 BABAM1 FADS1 HSPA13 C2CD2 RAB9B DESI2 CXADR RCN2 HNRNPR ATP5ME TMEM94 ATP6V0A2 SFXN3 SPAG9 B3GALNT2 USE1 PEX3 GPD2 TM2D3 NDUFAF4 TMEM128 PKMYT1 SLC30A6 UGP2 RPS28 MRPL4 DERL1 SLC35C1 CSTF3 PABPN1 GTF3C5 CHPT1 STK38L PCYOX1 MT-CO2 GAR1 MRPL44 NADSYN1 CADM1 ITGAV EPB41L2 SLC33A1 RAB10 MRPS34 AP2S1 HLA-DQB1 CRBN MTHFD1L OSBPL5 ACTN1 RNF170 MARCKS SF3B2 PACC1 RPL3 ALG6 EIF4A3 MRPS25 PROCR UGGT1 VPS41 EEF1B2 DCTN3 LPCAT4 PYCR3 ATP6V1B2 GYG1 CHAF1B RPS18 IPO7 HSPA1L EXOSC4 POLR1C PRPSAP1 DDOST MRPL38 DERL2 CSNK2A2 RAB3GAP1 SNRNP70 TRAM1 RPL29 IGF2BP3 MRPL57 SLC35B4 SLC7A2 RPLP1 FITM2 MSH2 PLXNB2 PPP1R9B GDE1 TMEM17 ROCK1 WDR26 RPL27 HSPH1 DNAJC10 CCT4 SUPT16H MRPL3 PLOD2 FAM241A GOSR2 VCP LMNB2 HMOX1 CDS2 PSME2 NUDT5 PSMA2 PELO PDIA6 HLA-B TXNDC9 GPAA1 TNPO2 ERGIC2 DCAF8 ATP5PB ELOC HSP90AB1 RNF128 COX7C PRPF31 TMEM38B SEC61B NAMPT VARS1 ANKFY1 CANX RAB5C SMG1 MRPL30 GBA2 RHBDD1 PSMD8 CANT1 DGKE COX5A DHX40 ZNF326 COPA RAB5A CLN8 CLPX UBE2O RPL34 DDX39A TOP1 INTS5 REEP6 RPL5 DAP3 LAMTOR5 SF3B5 TMEM214 ATP2B1 SLC27A3 TAP2 SEC23IP FAM20B TMED2 NPM1 HM13 DHRS13 PLIN3 RPL22 HADHA SLC39A11 PIGO TBC1D15 PTDSS2 ELMOD2 XPO1 UBR4 VIRMA RAB6A CYP20A1 SLC67A1 STX3 CYP4X1 LARP1 AMPD2 KPNA2 TUBB4A ITPR3 TLCD1 TM9SF1 STS PDHB VMA12 CCDC127 PSMB4 STOML2 ELP1 UBE2J1 C6orf120 RADIL NGLY1 EIF2AK3 LEMD2 MOSPD2 EEF1G P4HB PHB2 KARS1 CSE1L PSMD14 CISD1 AIG1 ATP1B3 RPL18 NONO AIFM1 YPEL5 IGF1R SLC61A1 NUP50 CCDC47 YIF1B TELO2 DAD1 ASPH HNRNPM TM9SF2 PNMA2 SMARCAL1 IDH3B COPB2 CLTA NELFB FLII PTGES2 CAND2 LAMP1 TMEM165 ATM TPM1 FDFT1 ERCC2 RPL14 COPZ1 SSB WIZ TGFBRAP1 CNIH1 ARF4 HUWE1 SCAMP2 PIGK RAB3B ATL3 MGAT5 TMEM109 QSOX2 SPTAN1 REEP4 EMC1 EEF2 SCD5 RB1CC1 GALNT2 MYBBP1A PCMT1 PDIA3 LEMD3 BCAS2 RPS20 SRSF9 PSMB3 GPS1 HCFC1 MRPL37 RPL23A ATP5PF SIGMAR1 RAB34 NT5C3A RAD50 ABHD16A TMED3 GAPVD1 GOLT1B TMED5 SGPP1 RARS1 RIOK1 WDR89 CD81 SCYL2 TMTC4 PGRMC2 DOLK IQGAP1 ADAM15 PTPMT1 PIGX TMEM38A EPRS1 IDH3G SYPL1 CTNNAL1 MAPK6 RNF213 DNAJC5 POMK TPPP RP2 COMMD1 MBD3 G3BP1 PLD3 SRP19 SCAP PPP6R2 SF3B1 PRPF19 AGPAT1 MXRA7 USO1 COPS6 IGF2BP1 TUBB2B COQ8B SLC1A3 LGALS3BP PSMC6 FAM120A PIGA CADPS2 SF3B3 MTREX CTDNEP1 POLR3B PDPN TMPPE HDLBP UBE4A PSMD4 HSP90AA1 PIGW SLC27A2 YWHAG GOSR1 XXYLT1 CDC16 NDUFA9 BTN3A3 MRPL23 BCAP31 SLC2A1 APOE RNF13 HOMER1 RAB18 PSME3 NCSTN PIGC RPL10A TPM4 SRPRB PDS5A SRRM2 PLIN2 SLC38A7 CDK5RAP3 SYNGR2 EIF3B CYB5B AKAP11 SRP72 HACD2 RAB14 FAM162A RPN1 RBX1 TOR2A PSMA5 ARFGEF2 COPB1 RNF5 GCN1 RNF139 GNB2 VAMP7 TCTA EDEM3 MIEF1 DIABLO DRAM2 PEX11B VPS16 DCD TMEM259 HP1BP3 STK4 CNIH4 RAB2A PTCD3 ALCAM TRIM13 PRMT1 TMEM68 MRPL24 COPRS FBXL20 HDAC2 AGPAT4 MEPCE EXOSC8 CAP1 RALA FLNA COPE USP20 SPPL2B ODR4 BRI3BP LMAN2 HADHB NOP2 SCRIB SMC2 PRAF2 LSM8 PPP4C NCEH1 HSPD1 EMC2 TXN RNF121 ARL8B ILF2 DEGS1 EMD HACL2 MOGS SLC9A6 WDR17 SLC31A1 STXBP3 TMEM120B LNPEP TRRAP DHCR24 ICMT PTGIS ZC4H2 POR SLC19A1 TPP1 HTATSF1 ADAM10 CALR RNF126 ABCB1 MTA2 ATP6V0A1 ESYT2 PKD2 POLE2 P4HA2 ERH IMPDH2 TOMM7 SPCS3 COPS7A ABCC10 DRAP1 ATP13A2 RABAC1 B2M TMEM258 SFPQ TUBB SELENOI MSMO1 PSMA3 TTC28 OPA1 DOLPP1 DYNC1H1 GET1 SART3 HACD1 RNF207 TNFRSF10B QKI CCAR2 TMEM161A TMEM131L PRKAR2A TMEM87B HLA-E SEC22B CPSF6 RPL32 HLA-DRB1 EIF2S1 CTNND1 NEDD4L PSMA7 LRRFIP1 AKAP1 NUCLEOLIN CLTC STUB1 ATP6V1A RASSF1 TMUB2 GLB1 WDR77 GMPPB POLR2B NPM3 ALG1 RAB6B PSMD13 POLR2A PIGU PRDX1 ACSL3 DNAJB12 FBXO3 NDFIP1 VTI1B E2F7 SLC4A1AP LPCAT1 PTPRF CSTB THEM6 RPS24 CLPTM1 SMC1A COPS2 PPP6R1 HHAT TMEM147 LMAN1 SMIM11 BZW1 DHX9 ANKLE2 RAN GPR107 ARHGAP22 CTSA MYO6 CLPTM1L PIGS INPP5K STRAP USP33 SELENOS RAB32 WDR83OS LONP1 PRPF8 CCT5 XAB2 ACTG1 SIPA1L3 ANKRD28 RECQL ERGIC3 TRAP1 FARSA SYMPK ERMP1 NKRF SCD SPTBN1 SLC27A4 LAMTOR1 KRTCAP2 RAB39B MOXD1 RPLP2 MRPS30 POLR3D PPP4R3A STT3A HLA-C RUSF1 ARL6IP5 TFRC DHX15 RNF20 TUBGCP2 RAB1A RPS11 SNRPB2 COPS4 TM7SF2 TMED9 CCDC88A FNDC3A GPN1 TAP1 NSDHL PTPN1 ALG2 VIM UBAC2 EIF3H HNRNPU TNPO3 PSMC5 SLC25A6 PPP6C LRBA CNNM3 ANAPC7 HLA-F RPL8 H3-7 PCCA CDS1 XPO7 CD276 WLS SCFD2 STRBP MARCHF6 SRPRA TMEM62 NAPA PRPF6 CAD IPO8 CDC23 BSCL2 SYVN1 PDS5B RPL7 C1QBP RPS6 CGRRF1 SMARCB1 CCDC88C PFDN2 MT-ATP6 SLC12A2 RAB12 PTRH2 POLR2G LRRC8A RPL9 LRPPRC RAB3GAP2 NUP210 RPL24 RSKR YME1L1 PYCR2 TUFM ANK2 UBXN4 MRPS2 PSMA4 NCAPH ITGA2 DOCK7 DAG1 ATP2B4 NPLOC4 IPO9 PSMB1 CYB5A UBR2 NCLN TMEM41A USP15 APOA1 NME1 MRPL39 ANAPC2 SLC35A3 TPR TLN1 ATP6V0D2 AIMP1 HSPA9 TAF15 PCP4L1 CDKAL1 C6orf89 CDH2 CLCN7 PSMC4 PIGT HACD3 RANBP1 SMC3 WWOX WARS1 COPG2 TMPO NCAM1 TPP2 MPDU1 CUL4B GNB1 ANKRD46 EIF2S2 RUVBL1 JAM3 TRA2A PPAT AAAS INTS1 STIM2 SYNGR1 FAM234A P4HA1 UBA1 UFSP2 ACTR1B RAP2B ERP44 CSTF2 HGSNAT SLC25A17 RDH11 HS6ST2 PSMB2 OGFOD3 EIF2B2 LAMP2 TP53I11 APMAP ILF3 SNRNP200 PACSIN3 ITPRIPL1 VMA21 DPYSL2 NPC1 WDHD1 SLC66A2 YIPF4 EIF2B5 GANAB CNOT1 PLPP6 PRMT5 HNRNPK MRPS31 ATP5F1A RPL10 ATG2A IPO4 PSMB7 TMEM192 PGAP1 SLC1A5 YIF1A HNRNPH2 CD44 EMC7 IVNS1ABP HNRNPF THOC3 HNRNPUL1 PPP4R2 XRCC6 ZSCAN29 VDAC1 C16orf46 TGFBR1 ELP2 HSD17B10 CKAP4 SELENOT CAMK2G PRSS3 OBI1 CNEP1R1 DPY19L4 ADAM9 NOTCH2 NEMP1 RPL7A GID8 DPY19L1 AGPAT2 MMGT1 PARP16 EIF3G SLC12A9 PSMG2 LSM3 CEP290 TUBB6 MGST2 ATP2A2 TMX1 TMEM14C ENPEP DPY19L3 FBL IGF2BP2 CAP2 KLC1 DDX20 MAP4 ACP2 SACM1L NFXL1 DNAJB11 PDHA1 NNT LPCAT2 TSPAN6 AUP1 PRKCSH PRPS2 ERGIC1 SRRT PSMD3 ANK3 DPAGT1 RER1 SDHA TNPO1 PLPP1 ANO8 MCM3 RPS25 POLR2H VDAC3 RTCB AASS E2F3 JPH1 TMEM11 ACAP2 ATP6V1D EXOSC6 GET3 RIF1 POMT2 MYO18A SNRPF SYNCRIP PTBP1 BAG2 HEXIM1 SEC13 GNAI2 ERLIN1 TSPAN3 RFT1 LRRFIP2 ISYNA1 NAP1L1 ERG28 CD151 COPG1 CDC50A RPA1 DDX23 DCAF16 GNA11 DICER1 PIGM PSMD1 KDM1A HNRNPL PYCR1 DHRS7 LAMTOR3 COPS8 HNRNPH3 SKIC2 HNRNPD GNG12 ZZEF1 RPA3 PSMB6 NUMA1 MGST1 RANBP10 FAM8A1 PRPS1 SSR3 PAICS SLC33A2 ADIPOR2 PRDX4 PSMD11 MDN1 KRT9 WFS1 SOAT1 CUL4A RPL11 B4GAT1 MBOAT7 PPP2R1A STK38 PCNA ACSL1 HNRNPH1 GNAI3 MTA1 AGTRAP NSUN7 CYP2S1 HSP90B1 GMPPA OGT CPT2 PIGB PSME1 CCT3 FBXO30 TRA2B SPCS1 NCBP2 LMF2 EIF3K HDAC6 SLIRP IMMT VMP1 ARV1 ALG3 SC5D CIAO2B PRDX3 CD109 SDF2L1 TOR1A TOMM40 MCAM RPL35 PEX14 COMMD4 PSMG1 SLC75A1 VKORC1L1 SLC38A2 TOMM22 ITM2B ALG8 KDELR1 VAPA USP7 EBP TRABD CDIPT VDAC2 DDX39B RAB27A KPNB1 TCTN2 RPS16 MCCC2 SNRPD2 MRPL45 RAB2B CLGN DHRS7B ATG9A SPIN1 TPBG GGCX SPNS1 SIN3A RABL3 TOMM20 SLC7A5 ANAPC1 TRIM21 TMEM161B TMEM250 HCCS HLA-A ABHD12 DGAT1 PPM1G MRPS27 ALG9 RPL37A SLC35F2 RHBDD2 MRPL13 ACVR1B PRKAR1A TMEM97 CD74 CYB5D2 BCAP29 TMEM41B TDRKH YIPF3 RPS23 CBX3 FAM177A1 ARCN1 ENDOD1 MRPS5 TMEM208 C5orf15 SQLE PSMC3 BRAT1 B3GAT3 THOC2 PARP1 CDC37 FERMT2 GTF3C1 RPL12 NCAPD2 BZW2 RTN2 CERS2 SEC62 HTT MRPL50 PCBP1 MMS22L SMPD4 PHB1 IER3IP1 ATP5F1B XPO4
Column: elife-62611-supp1.xlsx-iBAQ_hEMC_nanodiscs-Gene_names

Genes (5): EMC1 EMC6 EMC3 MMGT1 EMC2
Column: elife-62611-supp3.xlsx-Mutants-Unnamed_2
Caption: 2020; Bai et al., 2020; O'Donnell et al., 2020, we summarized all mutant data (**Supplementary file 3**)  Comparison of EMC point mutant effects on client proteins.Table listing point mutagenesis performed on hEMC and yEMC and assayed against different client types

Paper: PMC7785296
